Source: Rummagene, which extracts columns of genes from supplementary tables. Genes are given as human symbols even where the study used another organism, and not in the table's order.

Genes (7): GAPDH NOTCH1 NOTCH2 NOTCH3 NOTCH4 SNAI1 SNAI2
Column: 11658_2023_436_MOESM1_ESM.doc-0-Gene
Caption: Total RNA from both cells exposed to all three flow conditions, as well as **1**  Additional file 1: Fig. S1. Characterization of hCMEC/d3 with von Willebrand factor. Fig. S2. Quantification of nuclear versus cytosolic localization of A NICD3 and B SNAI1/2 in hCMECs exposed to various flow conditions and treatments. Fig. S3. Immunofluorescence with secondary antibodies alone. Fig. S4. Cell viability studies of DAPT and RO4929097 by MTT reduction assay. Fig. S5. Immunohistochemical localization of pSMAD2 and pSMAD1/5/9 in control and cAVM tissues. Fig. S6. Immunofluorescence assay of NICD3 in hCMECs exposed to higher shear stress. Table S1. Primers used for quantitative real-time PCR. Table S2. Summary of source and dilutions of antibodies used for immunohistochemistry (IHC) and immunofluorescence (IF) assays

Paper: PMC10024393
